Paper: PMC9819202
Gene lists read by software from the paper's tables and supplementary files (Rummagene). Names were converted to human gene symbols, whatever the organism studied; row order is not kept.

Column: healthcare-11-00056.nxml--Dimension
Caption: was between 0.67~0.81, which indicates that this study had convergent validity, as shown in **Table 2**  Summary of Convergent Validity and Dimension Reliability-Job DemandsWork-family conflictD3D4D5D6WorkloadD8D9
Genes (5): ACKR2, CENPX, DIO3, MAB21L3, UBA7
